Paper: PMC3897740
Source: Rummagene, which extracts columns of genes from supplementary tables. Genes are given as human symbols even where the study used another organism, and not in the table's order.

Column: pone.0086657.s001.docx-0-Gene_name
Caption: a mixture of probe-mix (ME042-B1 CIMP, for more information on the specific probes see **Table S1**)  Sequences, chromosomal location, and fragment lengths for the investigated positions/probes in the MLPA method.(DOCX)  Click here for additional data file
Genes (9): BRAF, CACNA1G, CDKN2A, CRABP1, IGF2, MLH1, NEUROG1, RUNX3, SOCS1
